Paper: PMC3874172
Source: Rummagene, which extracts columns of genes from supplementary tables. Genes are given as human symbols even where the study used another organism, and not in the table's order.

Column: supp_gkt855_nar-01257-x-2013-File009.pdf-39-Target
Caption: Supplementary Data
Genes (8): ARL4C, CALD1, GADD45G, RASSF2, SLA, SLAMF6, ST6GALNAC3, TCF3
